Paper: PMC11608839
Gene lists read by software from the paper's tables and supplementary files (Rummagene). Names were converted to human gene symbols, whatever the organism studied; row order is not kept.

Column: JOG-50-2372-s001.docx-0-Microsatellite_status
Genes (8): CDKN2B, EED, PIK3CA, NF1, PTEN, MTAP, CDKN2A, EZH2
